Paper: PMC4225006
Source: Rummagene, which extracts columns of genes from supplementary tables. Genes are given as human symbols even where the study used another organism, and not in the table's order.

Column: v1.xml-Table_4-Unnamed_3
Genes (5): LNX1, RAPGEF2, TRMT10A, YTHDC1, ZFP42
